Paper: PMC12594101 (part 2 of 3)
Source: Rummagene, which extracts columns of genes from supplementary tables. Genes are given as human symbols even where the study used another organism, and not in the table's order.

Column: NIHMS2120106-supplement-10.xlsx-Table_S6A-Unnamed_1
Genes (1139): AAAS, AAK1, AARS1, AARS2, ABCA1, ABCB10, ABCE1, ABCG1, ABHD17B, ABHD18, ABHD5, ACAA2, ACAT2, ACBD7, ACD, ACLY, ACO1, ACOT7, ACSL1, ACSL3, ACSL4, ACYP1, ADAM9, ADIPOR2, ADK, AFF1, AFG2A, AFG3L2, AHCYL1, AIDA, ALAS1, ALDH9A1, ALDOA, ALDOC, ALG5, ALYREF, AMDHD2, AMMECR1, AMN1, ANAPC10, ANKMY2, ANKRD30BL, ANLN, ANO6, ANP32E, ANXA7, AP1M1, AP3M2, APBB1IP, APBB2, APEH, APEX2, APLP1, APOL2, APOL6, APOO, APPL1, ARAP2, ARHGAP11A, ARHGAP19, ARHGAP21, ARHGAP24, ARHGEF39, ARID2, ARL3, ARL6IP5, ARL6IP6, ARSB, ASF1B, ASL, ASNS, ASPM, ATAD2, ATAD3A, ATAD5, ATL3, ATP13A2, ATP1A1, ATP2A2, ATP5MC3, ATP6V1B2, ATRIP, AUNIP, AURKA, AURKB, B4GALNT1, B4GALT2, BANF1, BARD1, BCAP29, BIRC5, BLVRB, BMI1, BNIP3, BOLA3, BPGM, BRCA1, BRCA2, BRIP1, BRIX1, BRME1, BTBD10, BTG3, BTN2A2, BTN3A2, BUB1, BUB1B, BUB3, BUD13, BUD23, BZW1, C16orf95, C17orf58, C18orf54, C19orf25, C19orf47, C1orf198, C4orf33, C5orf34, C9orf40, CABP1, CACYBP, CALM1, CAND1, CARS1, CASK, CASP6, CBX5, CCDC112, CCDC117, CCDC134, CCDC15, CCDC163, CCDC167, CCDC50, CCDC61, CCDC9, CCM2L, CCNA2, CCNB1, CCNB2, CCND3, CCNE2, CCNF, CCSAP, CCSER2, CCT5, CCT7, CD320, CDC123, CDC20, CDC25A, CDC25C, CDC45, CDC6, CDC7, CDCA2, CDCA3, CDCA5, CDCA8, CDH24, CDK1, CDK16, CDK2, CDK8, CDKN1B, CDKN2A, CDKN2B, CDKN2C, CDKN3, CDT1, CDYL, CEBPB, CENPA, CENPC, CENPE, CENPH, CENPI, CENPK, CENPM, CENPN, CENPO, CENPP, CENPU, CENPV, CENPW, CEP120, CEP55, CEP57L1, CEP72, CEP76, CEP78, CERKL, CGN, CHAC1, CHAC2, CHAF1A, CHAF1B, CHD2, CHEK1, CHEK2, CHI3L2, CHID1, CHML, CHPT1, CHRNA6, CHST2, CHTF18, CIAO2A, CINP, CIP2A, CIT, CKAP2L, CKAP5, CKLF, CKS1B, CKS2, CLDN23, CLDND1, CLECL1, CLOCK, CLPB, CLSPN, CMC2, CNIH2, CNIH4, CNOT6L, CNOT9, COLGALT1, COQ2, COQ3, CORO1C, CPD, CPOX, CRACD, CRTC3, CSE1L, CSTF2, CTDSPL2, CTH, CTNNAL1, CTPS1, CTR9, CTU2, CUTC, CYB5B, CYCS, CYP51A1, CYTH3, DAPP1, DBF4, DCLRE1A, DCLRE1B, DCPS, DCUN1D2, DDB2, DDIT4, DDX19B, DEK, DENND1A, DENND6A, DEPDC1, DEPDC1B, DERA, DGKE, DGKH, DHCR24, DHCR7, DHRS11, DHRS13, DHRS4L2, DIAPH3, DIP2B, DLD, DLGAP5, DLST, DMC1, DNA2, DNAJB4, DNAJB5, DNAJC6, DNAJC9, DNMT3B, DOCK4, DOCK7, DOLPP1, DONSON, DOP1B, DPF1, DPY19L1, DPY30, DPYSL3, DSN1, DTD1, DTL, DTWD2, DTX3L, DTYMK, DUT, DVL2, DYNC1LI1, DYNLT2B, E2F1, E2F2, E2F7, E2F8, EBI3, EBP, ECI1, ECI2, ECT2, EDARADD, EDEM1, EEA1, EEF1AKMT2, EEF1AKMT3, EEIG2, EFTUD2, EID2, EIF2AK2, EIF2B3, EIF2S1, EIF4A3, EIF5A2, ELAPOR2, ELOA, ELOVL6, EME1, EML1, EML5, EMP3, ENO1, ENO2, ENOPH1, ENTPD5, ENTREP3, EPB41L2, EPB41L5, ERCC6L, ERG28, ERLIN1, ERO1A, ESAM, ESCO2, ESPL1, ESYT1, ETFA, EXO1, EXOSC8, EXOSC9, FAAP24, FADS1, FADS2, FAF1, FAH, FAM111B, FAM161A, FAM162A, FAM174A, FAM219A, FANCB, FANCC, FANCD2, FANCE, FANCG, FANCI, FARSB, FAS, FASN, FASTKD1, FBXO22, FBXO36, FBXO43, FBXO5, FDFT1, FDPS, FDXR, FECH, FEM1C, FEN1, FGD4, FGFR4, FH, FIGNL1, FKBP11, FKBP4, FN3KRP, FOCAD, FOXJ2, FOXM1, FTSJ1, FZD5, G2E3, GAB2, GABPB1, GALE, GAN, GAPT, GAPVD1, GBE1, GCAT, GCLM, GDF11, GEMIN2, GFPT1, GGH, GINS1, GINS2, GINS3, GINS4, GJC1, GK5, GLMN, GLO1, GLRX, GLRX2, GMFG, GMNN, GMPS, GNB5, GNE, GNL2, GNPDA1, GOT1, GPI, GPKOW, GPN3, GPNMB, GPR15, GPRIN1, GPSM2, GPT2, GSS, GTSE1, GUCA1B, H2AZ1, HABP4, HACE1, HASPIN, HAT1, HAUS1, HAUS5, HAUS6, HAUS7, HAUS8, HBS1L, HELLS, HEMGN, HEXB, HEY1, HJURP, HLTF, HMGB1, HMGB2, HMGB3, HMGCR, HMGCS1, HMGN5, HMGXB4, HMMR, HNRNPA2B1, HOXA6, HPF1, HROB, HSD17B7, HSP90AA1, HSP90B1, HSPA4L, HSPA9, HSPD1, HSPE1, HUNK, IDH1, IDH2, IDH3A, IDI1, IER5, IFIT1, IFIT2, IFIT3, IFNAR1, IFNAR2, IKZF2, IKZF4, IL10RB, IL1RAP, IL6ST, IL7R, ILDR2, IMPA1, IMPA2, INCENP, ING2, INHBE, INSIG1, INTS7, IPO9, ISOC1, ITGA4, ITGA6, ITGB3BP, ITM2B, ITPRIPL1, ITSN1, IVNS1ABP, JADE3, JKAMP, KCTD9, KHDC1, KIF11, KIF14, KIF15, KIF18A, KIF18B, KIF20A, KIF20B, KIF22, KIF23, KIF2C, KIF3C, KIF4A, KIF4B, KLF6, KLHL7, KLHL9, KNSTRN, KNTC1, KPNA2, KYNU, L2HGDH, LANCL1, LDHA, LDLR, LDLRAP1, LGMN, LHFPL6, LHX4, LIG1, LIG3, LIN54, LIN7C, LIN9, LIPE, LMNB1, LONP1, LPGAT1, LRP11, LRR1, LRRC40, LRRC59, LRRC8C, LRRCC1, LRRFIP1, LRRFIP2, LSS, LYAR, LZTS3, MAD2L1, MAD2L2, MAGOHB, MANF, MAP2, MAP3K20, MAP3K5, MAP3K6, MAP6D1, MAPK6, MAPK9, MARCKS, MASTL, MCM10, MCM2, MCM3, MCM4, MCM6, MCM7, MCM8, MCMBP, MCTP1, MCUR1, MED12L, MED27, MELK, MEST, METTL17, METTL22, METTL5, MEX3B, MGST2, MICU1, MINDY2, MIS18A, MKI67, MLLT11, MMAA, MMS22L, MNAT1, MND1, MNS1, MNX1, MORC3, MORC4, MORF4L2, MPHOSPH6, MPHOSPH9, MPP1, MPP2, MPZL1, MREG, MRM1, MRPL13, MRPL19, MRPL2, MRPL22, MRPL39, MRPL47, MRPS22, MRPS28, MSH2, MSH6, MSMO1, MTCP1, MTFR2, MTG1, MTHFD1, MTX3, MVK, MYB, MYO1D, MYO5A, NAAA, NAE1, NANP, NASP, NCAPD3, NCAPG, NCAPG2, NCAPH, NCKIPSD, NDC80, NDUFA9, NDUFAF5, NDUFS1, NDUFV2, NECTIN1, NEDD1, NEDD4, NEIL3, NEK2, NEO1, NET1, NF2, NFE2L2, NFIB, NFIL3, NGDN, NHLRC2, NIPA2, NIPSNAP2, NIT2, NMT2, NNT, NOTCH2, NPLOC4, NQO1, NR2C2AP, NREP, NRGN, NSD2, NSDHL, NSMCE4A, NT5DC2, NTAN1, NTMT1, NUCB2, NUDT15, NUF2, NUP155, NUP160, NUP205, NUP35, NUP37, NUP54, NUP58, NUP85, NUSAP1, OCRL, OIP5, ORC1, ORC6, OSBPL11, OSGEPL1, OSGIN2, OTULINL, PA2G4, PAFAH1B3, PAK1, PALS1, PANK3, PAQR3, PAQR4, PARP16, PARP2, PARP9, PARPBP, PATJ, PAXIP1, PBK, PBX3, PCDH9, PCGF6, PCK2, PCLAF, PCNA, PCYT2, PDCD10, PDHA1, PDHX, PEG10, PEX7, PFKFB4, PFKP, PGAM1, PGAM4, PGK1, PGM1, PGRMC1, PHF7, PHTF1, PHTF2, PI4K2B, PIGU, PIGX, PIK3R3, PIP5K1B, PKIG, PKM, PKMYT1, PLCD3, PLCL2, PLEKHH3, PLIN2, PLK1, PLK4, PLOD3, PLS1, PMAIP1, PNP, POFUT4, POLA2, POLD1, POLD3, POLE2, POLH, POLK, POLQ, POLR3G, PPM1D, PPM1L, PPP1R2, PPP1R2B, PPP2R1B, PPP2R5D, PPP3R1, PPP4R4, PRC1, PRDX1, PRDX3, PRDX4, PRIM1, PRIM2, PRKRA, PRPS1, PRPS1L1, PRR11, PRX, PSAT1, PSMA3, PSMA4, PSMA6, PSMB2, PSMB6, PSMC1, PSMC2, PSMC3, PSMC3IP, PSMC6, PSMD1, PSMD11, PSMD12, PSMD14, PSMD2, PSMD3, PSMD7, PSMG1, PSRC1, PTCD2, PTGES3, PTGR2, PTMS, PTPN1, PTPN12, PTTG1, PTTG2, PUSL1, QKI, QPRT, RAB23, RAB26, RAB29, RAC3, RACGAP1, RAD1, RAD18, RAD21, RAD23A, RAD51, RAD51AP1, RAD51D, RAD54B, RAD54L, RALY, RANBP9, RAP1GDS1, RARS1, RASA2, RASL10B, RASSF6, RBBP6, RBBP9, RBM28, RBMS1, RCOR2, RDH11, RDM1, REEP3, REEP4, RFC2, RFC3, RFC4, RFC5, RFK, RFX2, RGS2, RIMKLA, RIMS3, RINT1, RLIG1, RMI1, RNASEH1, RNASEH2A, RNF138, RNF24, RNF26, RNFT2, RNPEP, RNPS1, RPA3, RPS6KA3, RRAGD, RRM1, RRM2, RTN4, RTN4IP1, RUBCNL, RUFY3, RUMY1, RUMY2, RUMY4, RUVBL2, RYK, S100A4, S100PBP, SACS, SAE1, SAMSN1, SANBR, SAP30, SAPCD2, SAR1B, SAT1, SBDS, SC5D, SCCPDH, SCD, SCML2, SDCBP, SDHA, SDHAF3, SDHAF4, SEC13, SEC24A, SELENOI, SERPINB9, SESN1, SESN3, SESTD1, SF3B2, SFPQ, SFR1, SFXN1, SGO1, SGO2, SGTB, SHCBP1, SHMT1, SHMT2, SHPK, SKA1, SKA3, SKP2, SLAIN1, SLBP, SLC16A7, SLC17A5, SLC18A2, SLC19A2, SLC1A4, SLC1A5, SLC25A1, SLC25A13, SLC25A17, SLC25A40, SLC2A4RG, SLC36A4, SLC37A3, SLC37A4, SLC38A2, SLC38A5, SLC60A1, SLC68A1, SLC71A1, SLC7A11, SLC7A5, SLF1, SLK, SMAD1, SMC2, SMC6, SMCO4, SMIM13, SMIM30, SMNDC1, SNRNP48, SNRPA, SNRPA1, SNRPB, SNRPG, SNTB1, SNTB2, SNX10, SOAT1, SOD2, SORT1, SOX2, SP4, SPAG1, SPAG4, SPAG5, SPAG9, SPC24, SPC25, SPDL1, SPICE1, SPPL2A, SPTBN1, SQLE, SRI, SRSF4, SSRP1, ST8SIA4, STAG3, STAMBPL1, STARD9, STAU1, STIL, STIP1, STK26, STK3, STMN1, STRADB, STXBP1, STXBP4, SUB1, SUCLA2, SUCLG2, SUGT1, SUV39H1, SV2A, SYCE2, TACO1, TAF5, TAF6, TALDO1, TANC2, TANGO6, TARS1, TATDN3, TBC1D7, TBCE, TDG, TEAD1, TECR, TEDC1, TEDC2, TEX30, TFDP2, TGFBR2, THAP4, THOC3, TIAM1, TICRR, TIGD3, TIMELESS, TIMM21, TIMM22, TIMM50, TIPIN, TK1, TLK1, TMED5, TMEM106A, TMEM106C, TMEM11, TMEM135, TMEM147, TMEM170B, TMEM237, TMEM242, TMEM38B, TMEM41B, TMEM53, TMEM65, TMEM68, TMOD3, TMPO, TNFRSF11A, TOMM40, TOP2A, TP53BP2, TP53INP2, TP63, TPI1, TPK1, TPM4, TPX2, TRAFD1, TRAP1, TRIB3, TRIM37, TRIM5, TRIP10, TRIP13, TROAP, TSPOAP1, TST, TTC33, TTI2, TTK, TUBA1A, TUBA1B, TUBA1C, TUBA4A, TUBB4A, TUBB4B, TUBB6, TUBD1, TUBG1, TUBGCP3, TWF1, TWSG1, TYMS, TYRO3, UBA2, UBASH3B, UBB, UBE2C, UBE2E2, UBE2E3, UBE2K, UBE2L6, UBE2S, UBE2T, UBE2V2, UCHL5, UCK2, ULBP2, ULK4, UNG, UQCC2, UQCRC1, USP1, USP14, USP32, USP37, USP39, UTP4, VAV3, VBP1, VCP, VDAC1, VDAC3, VPS26A, VPS4A, VRK1, VRK2, WBP11, WDHD1, WDR4, WDR62, WDR76, WRAP53, WWP1, XBP1, XKR9, XPOT, XPR1, XRCC2, XRCC5, XRCC6, YARS1, YIF1B, YWHAQ, ZC3HC1, ZDHHC13, ZDHHC20, ZEB2, ZFHX3, ZFP64, ZFP69B, ZFP91, ZNF367, ZNF628, ZNF714, ZNF768, ZNF804A, ZSCAN5A, ZWINT, ZYG11B

Column: NIHMS2120106-supplement-10.xlsx-Table_S6B-Unnamed_1
Genes (1118): A4GALT, ABAT, ABCA2, ABCA6, ABCA7, ABCB4, ABCB6, ABHD8, ABLIM1, ABR, ABRACL, ABRAXAS1, ACCS, ACE, ACSF3, ACTG1, ACY3, ACYP2, ADA2, ADAM28, ADAM8, ADAMTS13, ADARB1, ADCK1, ADGRG5, ADM5, ADPRM, AFF2, AFF3, AFMID, AHNAK2, AHRR, AICDA, AIG1, AIM2, AJM1, AK1, AKAP19, AKAP9, AKNA, ALDH1A3, ALDH2, ALDH3B1, ALOX12B, ALOX5, ALPK1, AMIGO3, AMZ1, ANGPTL6, ANK1, ANKDD1A, ANKRD13A, ANKRD23, ANKRD24, ANKRD33B, AP1G2, AP4S1, AP5Z1, APC2, APOBR, ARGLU1, ARHGAP23, ARHGAP4, ARHGEF37, ARL15, ARLN, ARMH1, ARRDC4, ARSA, ARSG, ASAP3, ASB13, ASH1L, ASIC3, ATM, ATOSA, ATP2A3, ATP8A1, AVIL, B3GNT9, BABAM1, BACH2, BASP1, BBS1, BCAS3, BCDIN3D, BCL11A, BCL2, BCL2L11, BCL3, BCL6, BCL7A, BCOR, BCR, BFSP2, BICD2, BICRAL, BIRC7, BLCAP, BLK, BLNK, BMF, BOD1L1, BORCS7, BRK1, BRSK1, BRWD1, BTG2, BTK, BTNL9, C10orf143, C12orf57, C15orf62, C17orf100, C19orf38, C19orf44, C1orf53, C2CD5, C2orf81, C3orf62, C5, C8orf58, CACFD1, CACNA2D4, CACNB3, CALCOCO1, CAMLG, CAMP, CAPN14, CAPN5, CAPS, CARD11, CCDC102A, CCDC122, CCDC146, CCDC159, CCDC24, CCDC28A, CCDC57, CCDC69, CCDC78, CCDC85A, CCDC88B, CCDC88C, CCDC9B, CCNB1IP1, CCNL1, CCNL2, CD180, CD19, CD1D, CD22, CD27, CD37, CD38, CD3E, CD40, CD48, CD52, CD53, CD68, CD72, CD74, CD79A, CD79B, CD82, CD86, CDV3, CELF6, CEND1, CEP126, CEP162, CEP85L, CES3, CFAP251, CFAP410, CFAP44, CFAP68, CHD3, CHN2, CHPF2, CHURC1, CIITA, CIMAP1B, CLCF1, CLCN7, CLDN15, CLHC1, CLK1, CLK4, CLSTN3, CLTCL1, CLVS1, CMTM1, CNR2, COL4A3, COL7A1, COL9A3, COMMD6, COPS9, COQ8A, CORO7, COX16, COX7A2L, COXFA4L2, CPLX3, CPNE5, CPT1B, CR2, CREB3L4, CREBRF, CRMP1, CRTC1, CSAD, CSF2RB, CSKMT, CSNK2A2, CSRNP3, CTNNA3, CTSF, CTSO, CTSS, CTSZ, CTTN, CUX1, CXCR5, CYB561A3, CYB561D1, CYB5D1, CYBB, CYBC1, CYLD, CYP4V2, CYS1, CYTH4, DAAM1, DACT3, DALRD3, DAPL1, DCAF4, DCN, DDX17, DEF8, DELE1, DENND1C, DENND2D, DENND6B, DERL3, DEXI, DHFR2, DHRS12, DIP2C, DIPK1B, DLG2, DMPK, DMWD, DNAH1, DNAJC10, DNAJC18, DNAJC4, DNASE1, DNASE1L2, DOK3, DORIP1, DPCD, DPEP2, DRAM2, DTX1, DTX3, DTX4, DUSP28, DYM, DYNC2H1, DYNC2I1, DYRK1B, E2F5, EEF1A1, EEF1B2, EEF1D, EEF1G, EEF2, EEIG1, EEPD1, EFHC1, EGR1, EHD3, EIF2A, EIF2S3, EIF3D, EIF3E, EIF3F, EIF3H, EIF3L, EIF4B, ELL3, ELMO2, EME2, EML6, ENDOU, ENG, ENPP3, EPB41L4A, EPG5, EPHB4, EPS8L2, ERBB2, ERCC1, ERGIC3, ERV3-1, ESPNL, ESR2, EVL, EXD3, EXT1, EZH1, FADS3, FAM13B, FAM167A, FAM186B, FAM194C, FAM43A, FBXL8, FBXO10, FBXO25, FBXO32, FBXO44, FBXW8, FCGBP, FCHSD1, FCRL1, FCRL2, FCRL3, FCRL5, FCRLA, FCRLB, FGD2, FGD3, FGD6, FGF11, FGL2, FGR, FHIT, FHOD3, FKBP15, FKRP, FMO4, FNDC1, FOXN3, FOXO1, FOXO4, FPR1, FRAT1, FRAT2, FRMPD3, FSD2, FXYD1, GADD45B, GALNT6, GARIN1A, GAS7, GCHFR, GDPGP1, GEMIN8, GFI1B, GGACT, GIGYF1, GLIPR1, GLMP, GNB3, GOLGA8A, GOLGA8B, GORASP1, GPER1, GPR137B, GPR18, GPT, GRAMD1B, GRAMD4, GRAP, GRIN3B, GSDMB, GSDMD, GSDME, GSN, GSTO2, GTF2IRD2B, H1-10, H2AX, HCST, HDAC5, HDAC7, HDAC9, HECW2, HES1, HEXD, HGSNAT, HHAT, HHEX, HIP1R, HIVEP3, HLA-DQA1, HLA-DQB1, HMCES, HMGN1, HNRNPA1, HOOK2, HOXB3, HSD17B14, HSF4, HTR3A, ICAM5, ICOSLG, IDUA, IFT140, IFT20, IFT22, IFT27, IGBP1, IGFLR1, IGLL5, IGSF9B, IKBKE, IKZF3, IL10RA, IL12RB1, IL17D, IL18BP, IL21R, IL4R, ILDR1, INCA1, ING4, INO80B, INTS3, IQCE, IQCK, IQSEC1, IRAG2, IRF2BP1, IRF8, ISG20, ISYNA1, ITGAD, ITGB2, ITIH4, ITPKB, ITSN2, IZUMO4, JAKMIP1, JAML, JOSD2, JUND, KANK3, KAT6B, KATNIP, KCND1, KCNH8, KCNMB2, KCNN3, KCP, KCTD11, KDM6B, KIAA0753, KIAA0930, KIAA1143, KIFC2, KIZ, KLF10, KLF13, KLHL24, KLHL3, KLHL6, KLLN, KMO, KRI1, L3HYPDH, L3MBTL1, LAMA5, LAMP3, LAPTM5, LCK, LDLRAD4, LENG8, LENG9, LETMD1, LGALS9, LHPP, LILRB1, LIMD2, LIMS2, LMAN1L, LMNA, LMO7, LOXL2, LPIN1, LPP, LRP1, LRRC25, LRRC27, LRRC32, LRRC37A3, LRRC4, LRRC56, LRRC61, LRRK1, LSM8, LTB4R, LTB4R2, LUC7L, LUC7L3, LY86, LY9, LYRM1, LYRM9, LYSMD2, LZTFL1, LZTS1, MACO1, MANBA, MAP2K6, MAP3K7CL, MAP4K1, MAPK8IP2, MAPK8IP3, MARCKSL1, MARF1, MBD4, MBNL3, MC1R, MCL1, MCRIP1, MCTP2, MDK, MEF2B, MEGF11, MELTF, METAP1D, METTL25, MFSD1, MGAT3, MGLL, MIB2, MICAL1, MICAL3, MMP25, MNT, MOB3A, MPEG1, MRNIP, MRO, MROH1, MROH6, MS4A1, MST1, MTA3, MTCL1, MTSS2, MTURN, MTUS2, MUC19, MVP, MXD4, MXRA8, MYBL1, MYBPHL, MYC, MYH11, MYL5, MYL6B, MYLK3, MYO1E, MYO3B, MYO7B, MZF1, N4BP3, NAP1L1, NAT9, NATD1, NAV1, NBPF1, NBR1, NCALD, NCF1, NCKAP5L, NDUFAF8, NEIL1, NEK6, NEK8, NEXN, NFATC4, NFE2L3, NFKBID, NIBAN3, NICN1, NINJ2, NINL, NKPD1, NLGN4X, NME2, NOA1, NOB1, NOL4, NOP53, NOXO1, NPAS1, NPDC1, NPR2, NR1D1, NR1D2, NR1H2, NR4A1, NRARP, NRG4, NRXN2, NSA2, NUDT17, NUGGC, ODC1, OFD1, OGT, OPRL1, OR13A1, OSBPL7, PABPC1L, PAQR6, PARP10, PATZ1, PAX5, PAX8, PBXIP1, PCDHGA7, PCDHGB2, PCDHGC3, PCED1A, PCMTD2, PCNX2, PDE1B, PDE4D, PDLIM2, PDZRN3, PECAM1, PFDN5, PFKFB2, PGAM2, PGAP3, PGGHG, PGLS, PICK1, PIGG, PIGM, PIK3C3, PIK3CG, PIK3IP1, PIP5K1C, PKHD1L1, PLA2G6, PLCB2, PLD4, PLEK, PLEKHA2, PLEKHB1, PLEKHF2, PLIN4, PLPP6, PLPPR2, PLXNA3, PLXNB2, PNKD, PNPLA7, POGLUT1, POLD4, POLR1D, POU2F2, PPP1R12C, PPP1R16A, PPP1R37, PPP1R3E, PRDM11, PRKCD, PRKCE, PRKCZ, PRPF40B, PRR22, PRR29, PRR7, PRXL2B, PSD4, PSTPIP1, PTAFR, PTCH1, PTEN, PTGS1, PTK2B, PTPN18, PTPN6, PTPRB, PTPRC, PTPRCAP, PTPRE, PXDNL, PYCR3, PYGB, QRICH2, QSOX2, QTRT1, RAB3A, RABEP2, RABL2A, RACK1, RALGPS2, RAP1GAP2, RAPGEF3, RAPGEF5, RASGEF1B, RASGRF2, RASGRP2, RASGRP3, RASL11A, RBM3, RBM4, RBM4B, RBM5, RBM6, RCBTB2, RDH13, RECQL5, RFTN1, RGCC, RGL4, RGS10, RGS13, RGS14, RGS3, RGS8, RHBDF2, RHBDL1, RHPN1, RIMS2, RIN1, RIPOR1, RMP64, RND1, RNF44, RPH3AL, RPL10, RPL10A, RPL11, RPL12, RPL13, RPL13A, RPL15, RPL17, RPL18A, RPL19, RPL22, RPL23, RPL23A, RPL26, RPL27A, RPL28, RPL29, RPL3, RPL30, RPL31, RPL32, RPL34, RPL35A, RPL36, RPL36A, RPL37, RPL37A, RPL38, RPL39, RPL4, RPL41, RPL5, RPL6, RPL7, RPL7A, RPL8, RPLP1, RPLP2, RPS11, RPS12, RPS13, RPS14, RPS15A, RPS16, RPS20, RPS21, RPS23, RPS24, RPS25, RPS29, RPS3, RPS3A, RPS4X, RPS4Y1, RPS5, RPS6, RPS7, RPS8, RPS9, RSPH4A, RSRP1, S100A1, S1PR2, SAMD4A, SAMHD1, SAP25, SCAMP5, SCN1B, SCN4A, SCNN1D, SDK1, SEC31B, SEL1L3, SELENOW, SELL, SEMA3G, SEMA4A, SERF2, SERINC4, SERPINA9, SETD6, SGSM2, SH2B2, SH3BP2, SH3KBP1, SH3TC1, SH3YL1, SIAE, SIAH2, SIDT2, SIGLEC10, SIK1, SKIL, SLAMF6, SLC12A9, SLC15A2, SLC16A6, SLC25A27, SLC25A45, SLC26A1, SLC2A11, SLC35E2B, SLC39A13, SLC41A1, SLC44A5, SLC45A3, SLC45A4, SLC4A8, SLC6A16, SLC7A2, SLC7A7, SLC9A3, SLC9A5, SLIT1, SLX4IP, SMAD3, SMDT1, SMIM14, SMIM20, SMIM45, SNAPC4, SNN, SNX17, SNX22, SNX29, SNX30, SOAT2, SOCS1, SORBS2, SORL1, SPATA31H1, SPIB, SPMIP4, SPON2, SPPL2B, SPRED2, SPRED3, SPSB1, SPSB3, SRRM5, SRSF5, SRSF6, SRSF8, SSBP3, SSH3, SSR2, ST3GAL1, ST6GALNAC6, STAT6, STK17A, STK36, STK38, STX1A, STX7, STXBP6, SULT1A1, SULT1A2, SUMF1, SUPT3H, SUSD3, SYF2, SYK, SYNE1, SYS1, SYT12, SYTL1, SYTL2, SYVN1, SZT2, TAF1D, TAGAP, TAGLN, TAPBPL, TASOR2, TBC1D10C, TBC1D13, TBCC, TBKBP1, TCF7L2, TCP11L2, TCTN1, TECPR2, TEKTIP1, TEPSIN, TESK2, TEX9, TFEB, TFEC, TG, THBS3, THTPA, TIGD1, TJP3, TLR1, TLR10, TLR4, TLR9, TMC6, TMC8, TMEM121B, TMEM150A, TMEM156, TMEM18, TMEM198, TMEM229B, TMEM234, TMEM250, TMEM260, TMEM80, TMEM86B, TMOD2, TMT1A, TNFRSF13C, TNFSF15, TNFSF8, TNFSF9, TNNC1, TNNT3, TNRC6C, TNS3, TOB2, TOM1L2, TOMM7, TOR3A, TOR4A, TP53I3, TP53INP1, TPCN1, TPGS1, TPP1, TPT1, TRAF1, TRAF3IP2, TRAF5, TRANK1, TRAPPC2, TRAPPC6A, TREX2, TRIB1, TRIM25, TRIM38, TRIM46, TRIM52, TRIM8, TRIP6, TRMT1, TRMT13, TRPV1, TSC1, TSNARE1, TSNAXIP1, TSPAN18, TSPAN31, TTC12, TTC14, TTC17, TTC21A, TTC38, TTLL11, TTLL3, TTYH2, TXLNB, TXLNG, TXNIP, TYMP, U2AF1L4, UBALD1, UBFD1, UBXN1, UBXN11, UBXN6, UCP2, UFC1, UGGT1, UMODL1, UNC13D, UNC79, UNC93B1, UQCRB, UROS, USE1, USF2, USP6NL, UTP14A, UTRN, VAMP1, VASP, VAV1, VMAC, VNN2, VPREB3, VPS9D1, VWCE, WDR11, WDR19, WDR45, WDR5B, WDR73, WDR81, WDTC1, WNK2, WWC3, YBEY, YJEFN3, YPEL2, YPEL3, YPEL5, YY2, ZBED11, ZBED6, ZBTB4, ZC3H12D, ZC3H8, ZCWPW1, ZDHHC11, ZFAND1, ZFAND4, ZFP36, ZFP36L1, ZFP41, ZFP62, ZFTA, ZGLP1, ZKSCAN1, ZMIZ1, ZMIZ2, ZNF134, ZNF16, ZNF185, ZNF251, ZNF276, ZNF277, ZNF280C, ZNF296, ZNF331, ZNF333, ZNF33B, ZNF37A, ZNF425, ZNF485, ZNF490, ZNF493, ZNF497, ZNF517, ZNF532, ZNF546, ZNF547, ZNF556, ZNF580, ZNF581, ZNF583, ZNF594, ZNF596, ZNF605, ZNF641, ZNF681, ZNF682, ZNF688, ZNF70, ZNF707, ZNF780A, ZNF780B, ZNF782, ZNF783, ZNF785, ZNF791, ZNF814, ZNF827, ZNF83, ZNF831, ZNF860, ZNF862, ZNFX1, ZPBP2

Column: NIHMS2120106-supplement-11.xlsx-Table_S7B-Unnamed_2
Genes (1263): AAGAB, AAK1, AATF, ABCC3, ABCF1, ABI1, ABL2, ABR, ACACA, ACAP2, ACBD4, ACBD5, ACLY, ACTB, ACTC1, ADD1, ADD2, ADNP, ADRM1, AEBP2, AFF2, AFF4, AGAP2, AGFG1, AGL, AGRN, AHCTF1, AHSG, AIP, AKAP1, AKAP6, AKAP8, AKAP9, AKNA, AKT1, ALDOA, ALYREF, AMER3, AMPD2, ANK3, AP2A1, AP3B1, AP3D1, APBA2, APBA3, APC, APEH, API5, APTX, ARAP1, ARFGEF1, ARHGAP45, ASAP1, ASB3, ASH2L, ASPH, ASXL3, ATAD2, ATAD5, ATF2, ATF7, ATF7IP, ATG4B, ATG9A, ATN1, ATRX, ATXN2, BACC1, BACH2, BAD, BAG1, BAG2, BAG4, BAG5, BAG6, BAHD1, BARD1, BASP1, BAZ1A, BAZ1B, BAZ2A, BCAT1, BCCIP, BCL10, BCL3, BCL6, BCL7A, BCL7C, BCL9L, BCR, BECN1, BET1, BEX3, BICD1, BICD2, BIN3, BIRC6, BMI1, BMP2K, BMS1, BNIP3, BOD1, BOP1, BORA, BPTF, BRAF, BRAP, BRCA1, BRD1, BRD3, BRD4, BRD7, BRD8, BRD9, BRIP1, BROX, BRPF1, BRPF3, BRWD1, BRWD3, BTAF1, BTF3, BUD13, BZW1, BZW2, C2CD3, C2CD5, C9orf78, CAAP1, CALM3, CALU, CAND1, CAP1, CARF, CASC3, CASP2, CASP8, CBLB, CBLL1, CBX1, CBX3, CBX5, CCAR2, CCDC6, CCDC88A, CCDC9, CCM2, CCNF, CCNK, CCNL1, CCNT2, CCP110, CCSAP, CCT6A, CCZ1B, CD19, CD27, CD2AP, CD79A, CD79B, CD99, CDAN1, CDC20, CDC25B, CDC26, CDC5L, CDCA3, CDCA7, CDK12, CDK13, CDK16, CDK17, CDK2, CDK7, CDK9, CDS2, CDYL, CEBPZ, CENPA, CENPC, CENPM, CENPU, CEP41, CEP68, CEP83, CERKL, CERS2, CERS4, CERS5, CERT1, CHAF1A, CHAF1B, CHD1, CHD1L, CHD2, CHD3, CHD4, CHD7, CHD8, CHD9, CHEK1, CHERP, CHMP7, CIC, CIRBP, CKAP2, CKLF, CLCC1, CLINT1, CLIP1, CLK3, CLN3, CLN6, CLPP, CLPX, CLSPN, CLU, CMTR1, CNBP, CNOT3, CNR2, COG3, COIL, COPA, COPB2, COPRS, CORO7, COTL1, CPAP, CPEB4, CPNE7, CPSF2, CPSF7, CRACD, CSN3, CSTF3, CTCF, CTDP1, CTR9, CTSV, CTU2, CUL9, CUX1, CWC15, CWC22, CWC25, CYRIA, DAXX, DBNL, DBR1, DCAF5, DCAF6, DCAF8, DCK, DCP1A, DCP1B, DCP2, DDA1, DDB2, DDHD1, DDX10, DDX17, DDX20, DDX21, DDX23, DDX24, DDX3X, DDX41, DDX42, DDX46, DDX51, DDX54, DDX55, DEK, DENR, DGCR8, DHCR7, DHX16, DHX30, DHX34, DHX38, DHX57, DIDO1, DIP2B, DKC1, DLG1, DNMT1, DNPH1, DOCK2, DOCK6, DOCK7, DOCK8, DOK1, DOK3, DOT1L, DPH2, DTL, DTX3L, DUS3L, E2F4, EAF1, EAF2, EAPP, EDC4, EED, EEF1B2, EEF1D, EEF2, EEPD1, EFHD2, EGR4, EHBP1, EI24, EIF2A, EIF3B, EIF3C, EIF3D, EIF3E, EIF3G, EIF3K, ELF1, ELF4, ELOB, ELP1, EMB, EMD, EME1, EP300, EP400, EPC2, EPS15, ERCC4, ERCC5, ERCC6, ERCC8, ERMAP, ERMP1, ESF1, ESPL1, ESRRA, ESS2, ESYT1, ESYT2, ETAA1, ETS1, EVI5, EVL, EWSR1, EXOC2, EXOC8, EZH2, FAF1, FANCE, FANCM, FBXO9, FBXW9, FCHO1, FGD3, FGD6, FGF2, FHOD1, FKBP4, FKBP5, FMNL1, FNBP1, FNBP4, FNIP1, FNTA, FOXJ3, FOXK1, FOXK2, FOXO1, FRAT1, FRYL, FSD1L, FUBP3, FUS, FXR1, FXR2, FYN, FYRD1, G3BP1, G3BP2, GAK, GBF1, GCC1, GCFC2, GDAP1, GFPT1, GGA3, GGT7, GIT1, GIT2, GLYR1, GMIP, GNL1, GPAM, GPBP1, GPN1, GPSM3, GRIK1, GRIN1, GRK6, GSE1, GSK3A, GTF2I, GTPBP4, GTSE1, GYS1, H1-10, H2AX, H2AZ2, HACD3, HACL2, HAUS6, HAUS7, HCFC1, HCLS1, HDAC1, HDAC2, HDAC5, HDGF, HELZ, HERC1, HERC2, HIRA, HLA-DOB, HLTF, HM13, HMGA1, HMGN1, HMGN3, HNRNPC, HNRNPD, HNRNPK, HNRNPL, HNRNPM, HNRNPR, HNRNPU, HPS5, HSF1, HSH2D, HSPA9, HTR5A, HTT, HUWE1, HYOU1, ICE1, IFIT3, IFRD2, IKZF1, IKZF2, IKZF3, IL16, ILF2, ILF3, INF2, ING5, INTS10, INTS12, IRAG2, IRF3, IRF8, ISL2, ISY1, ITCH, ITFG2, ITGAM, ITPKB, IWS1, JADE2, JADE3, JCHAIN, JUNB, KAT5, KAT6A, KAT6B, KAT7, KDM1A, KDM1B, KDM2A, KDM2B, KDM3B, KDM5A, KDM6A, KHSRP, KIF14, KIF1C, KIF23, KIF27, KIF4A, KLC2, KLC4, KLF13, KLKB1, KMT2A, KMT2B, KMT2C, KMT2D, KMT5B, KNL1, KRI1, KTN1, KY, L1CAM, LARP1, LARP4, LARP7, LAS1L, LASP1, LAT, LAT2, LBR, LCK, LCMT1, LDB1, LEMD2, LEMD3, LEO1, LIMA1, LIN37, LMBRD1, LMNB1, LMNB2, LPAR5, LPP, LRBA, LRCH3, LRRK2, LRWD1, LSG1, LSM11, LSP1, LSR, LTV1, LUC7L, LYAR, LYN, MACC1, MACIR, MADD, MAF1, MAK16, MAP1A, MAP1S, MAP2, MAP4, MAPK3, MAPK8IP3, MARK2, MAST2, MAST3, MATR3, MAX, MAZ, MBD1, MBD2, MBD4, MBP, MCM2, MCM3, MCM4, MCM6, MCMBP, MDC1, MDM2, MDN1, MEAF6, MEAK7, MECP2, MED1, MED12, MED17, MED24, MEF2A, MEF2B, MEF2C, MEF2D, MEPCE, MFAP1, MFF, MFSD6, MGMT, MIA2, MIEF1, MIER1, MIER3, MIGA2, MILR1, MINK1, MKNK2, MLF2, MLLT1, MLLT6, MNX1, MON1A, MON1B, MORC2, MPHOSPH10, MPP7, MRE11, MRI1, MRTFA, MRTO4, MSH6, MTDH, MTFR1, MTMR4, MTMR6, MTMR9, MTPN, MTSS1, MTSS2, MTUS2, MUC19, MUS81, MYC, MYCT1, MYH1, MYH10, MYH9, MYL5, MYNN, MYO9A, MYO9B, N4BP1, NAA10, NAA15, NAA38, NACA, NAF1, NARF, NASP, NBAS, NBEA, NBN, NCBP1, NCBP2, NCF1, NCF4, NCOA3, NCOA5, NCOA6, NCOA7, NCOR1, NCOR2, NDE1, NDEL1, NDRG3, NEBL, NEK1, NEK9, NELFB, NELFE, NEMF, NEXN, NFAT5, NFIA, NFKB2, NFRKB, NFX1, NFXL1, NGDN, NGRN, NIN, NIPBL, NKAP, NKTR, NMD3, NMT1, NOB1, NOC2L, NOL8, NOLC1, NOM1, NOP14, NOP2, NOP56, NOP58, NOSIP, NPM1, NRBP1, NRDC, NSD1, NSD2, NSMCE3, NSMCE4A, NSRP1, NSUN2, NSUN5, NT5C3A, NUCKS1, NUDC, NUFIP2, NUMA1, NUMB, NUP35, NUP50, NUP88, NUP93, NUP98, OBI1, OFD1, OGA, OGFR, ORC3, OSBP, OSTF1, OSTM1, OTUD3, OTUD4, OXSR1, P2RY8, PA2G4, PACS2, PAF1, PAGR1, PAK2, PAK4, PALLD, PALM2AKAP2, PARG, PARN, PARP1, PARP12, PARP2, PARP9, PATJ, PAWR, PAXX, PBDC1, PBRM1, PBX2, PCBP1, PCBP2, PCF11, PCGF6, PCIF1, PCM1, PCNA, PCNP, PDCD4, PDCD5, PDE4A, PDIA6, PDS5A, PDS5B, PDZD8, PEA15, PELO, PELP1, PEX1, PEX19, PEX5, PFDN4, PGAM1, PGAM4, PGAM5, PGGHG, PGK1, PGM1, PHAX, PHC3, PHF10, PHF12, PHF14, PHF19, PHF23, PHF3, PHF6, PHF8, PHIP, PHRF1, PHTF2, PI4KB, PIBF1, PITX1, PJA2, PKN1, PKN2, PLCB2, PLCD3, PLCG1, PLCG2, PLCL2, PLIN3, PML, PNISR, PNKP, PNO1, POC5, POGZ, POLR1F, POLR1G, POLR2A, POLR2L, POLR3C, POLR3E, POLR3G, POP1, POP5, POTEJ, POU2AF1, PPIA, PPID, PPIG, PPIL4, PPIP5K2, PPM1A, PPM1B, PPM1E, PPM1G, PPP1R12A, PPP1R2, PPP4R1, PPP4R2, PPP6R1, PPP6R3, PRAG1, PRB4, PRCC, PRDM2, PRKDC, PRPF3, PRR12, PSIP1, PSMD1, PSMD2, PSMD3, PSME3, PSMF1, PSMG1, PTBP1, PTEN, PTK2B, PTMA, PTOV1, PTPRC, PTTG1, PUF60, PUM1, PUM2, PURB, PUS3, PWP1, QSER1, RAB21, RABL6, RAD18, RAD21, RAD50, RAD54L2, RAD9A, RADX, RAE1, RALY, RB1, RBBP6, RBBP8, RBL2, RBM10, RBM14, RBM15, RBM17, RBM25, RBM26, RBM33, RBM34, RBM39, RBM42, RBM5, RBM6, RBM8A, RBMX, RBMX2, RBP1, RBP2, RC3H1, RCC1, RCC2, RCCD1, RCOR1, RCOR3, RECQL5, REEP4, RELCH, REPS1, RERE, REV3L, REXO1, RFC1, RFFL, RFTN1, RFX5, RGS14, RIC8A, RIF1, RIMS2, RING1, RIOK1, RIOK2, RIOK3, RLIM, RNF13, RNF20, RNF38, RNF4, RNF40, RNPS1, RPA1, RPAP3, RPP38, RPRD2, RRAGC, RRAS2, RRBP1, RREB1, RRN3, RRP12, RRP15, RRP1B, RRP8, RSBN1, RSF1, RSRC1, RSRC2, RTF1, RTN4, RUNDC1, RUNX1T1, RYBP, SAAL1, SACS, SAE1, SAFB, SAMD1, SARM1, SASH1, SAXO6, SBF1, SCAF4, SCAF8, SCLY, SCNM1, SCRIB, SEC13, SEC62, SEC63, SELENOK, SENP3, SENP5, SENP6, SET, SETD2, SETX, SF3A1, SF3A2, SF3A3, SF3B1, SF3B2, SGK3, SGPP1, SGTA, SGTB, SH2B2, SIDT2, SIN3A, SIN3B, SIPA1, SIT1, SKA3, SKI, SLBP, SLC30A3, SLC43A2, SLC61A1, SLF2, SLK, SLTM, SLU7, SLX4, SMAD5, SMC1A, SMC3, SMC4, SMCR8, SMG6, SMG8, SMYD5, SNAP91, SND1, SNIP1, SNN, SNRK, SNW1, SNX1, SNX11, SNX17, SNX19, SNX29, SON, SOS1, SP1, SP100, SP110, SP140, SPAG1, SPAG7, SPAG9, SPECC1L, SPEN, SPG21, SPI1, SPIN1, SPRY3, SPTBN1, SRCAP, SREK1, SRPK1, SRPRA, SRRM1, SRRM2, SRRT, SRSF1, SRSF2, SRSF4, SRSF5, SRSF6, SRSF7, SRSF8, SRSF9, SSBP2, SSH2, SSPN, SSRP1, STAG2, STIL, STIM1, STIP1, STK10, STK26, STK33, STK39, STK4, STMN1, STRA6, STRN, STRN4, STT3B, STX12, STX4, STX7, SUDS3, SUGP2, SUMO3, SUN2, SUPT6H, SURF2, SURF6, SUZ12, SV2A, SYAP1, SYK, SYNE1, SYNE2, SYNRG, SYTL1, SZRD1, TACC1, TACC3, TADA3, TAF1, TAF15, TAF6, TANK, TAOK3, TASOR, TBCB, TCEA1, TCF20, TELO2, TENM2, TERF1, TERF2, TFAM, TFAP4, TFDP1, TFDP2, TFEB, TGS1, THAP4, THOC2, THOC5, TIAM2, TICRR, TIGAR, TIPIN, TJP2, TJP3, TLE3, TLE5, TLK2, TMBIM1, TMCO1, TMED8, TMEM63C, TMF1, TMX1, TMX4, TNK2, TNPO1, TOE1, TOM1, TOMM20, TOP2A, TOP2B, TOX, TOX4, TP53, TP53RK, TPR, TPX2, TRA2A, TRA2B, TRAM1, TREX1, TRIM24, TRIM28, TRIM9, TRIO, TRIP10, TRIP12, TRIR, TRMT5, TRMT6, TRPM6, TRPM7, TRPV2, TSBP1, TSC2, TSEN34, TSFM, TSNAX, TSR3, TTBK2, TTF1, TTF2, TTI1, TUT4, TUT7, TWF2, TXLNA, TXLNB, TXLNG, U2AF1, U2AF2, U2SURP, UBA1, UBE2O, UBE4B, UBL4B, UBL7, UBN1, UBN2, UBP1, UBQLN2, UBR4, UBR5, UBTF, UBXN4, UBXN7, UCHL3, UCK2, UCKL1, UFL1, UHRF1, UIMC1, ULK3, UNG, UPF1, USO1, USP9X, UTP18, UTP20, UTP25, UTP3, UVRAG, UVSSA, VAMP4, VASP, VAV1, VGLL4, VIPAS39, VPS35, VPS4A, VPS4B, VPS50, VPS51, VPS8, VRK1, VRK3, VTI1A, WAC, WAPL, WAS, WASL, WBP11, WBP4, WDFY4, WDHD1, WDR13, WDR18, WDR26, WDR3, WDR33, WDR37, WDR4, WDR43, WDR44, WDR55, WDR62, WDR75, WDR77, WDR87, WEE1, WHAMM, WNK1, WRAP53, WTIP, WWC3, WWOX, WWP2, XPC, XPR1, XRCC4, XRCC5, XRCC6, XRN2, YAF2, YIPF1, YIPF5, YJU2, ZBTB1, ZC3H4, ZC3H6, ZC3H8, ZC3HC1, ZCRB1, ZEB1, ZFPM1, ZFR, ZFYVE19, ZGPAT, ZHX1, ZHX2, ZHX3, ZMYM2, ZMYM3, ZMYM4, ZNF24, ZNRF2, ZYX, ZZZ3
